Paper: PMC5725028
Source: Rummagene, which extracts columns of genes from supplementary tables. Genes are given as human symbols even where the study used another organism, and not in the table's order.

Column: oncotarget-08-100384.nxml--Gene_names
Caption: In total, **2**  The identification of 26 differentially expressed proteinsCRPAHSGPRDX2SERPIND1APOBIGHMAPOC2KLKB1SAA1MMP2LTFFANCAFGGAFAMHPHPXLCATABCB9SEPRINF1ITIH2SERPINC1RPL6CNDP1TTRHBBTF
Genes (23): ABCB9 TTR HP SAA1 TF SERPINC1 PRDX2 FANCA LCAT MMP2 APOB SERPIND1 HBB HPX KLKB1 CRP ITIH2 AHSG APOC2 LTF RPL6 FGG CNDP1
